Paper: PMC13190290
Source: Rummagene, which extracts columns of genes from supplementary tables. Genes are given as human symbols even where the study used another organism, and not in the table's order.

Column: 41380_2025_3433_MOESM4_ESM.xlsx-all-Unnamed_9
Genes (668): HIPK2, WTIP, DCAF7, FAM131C, MELK, CUL7, TMEM132B, KDM1A, ENO4, RRP1, ATP6V1H, GPATCH8, ECPAS, LIX1, SATB1, CDHR5, H4C2, CDK14, PCMTD2, WDR74, SYTL4, PRKDC, MAP3K3, TRPM3, LGALS8, SMC4, THAP3, RDX, PSMC5, RRM1, CTPS1, DENND10, MRPL47, DHPS, NXPH2, SPDYE3, NEDD1, LANCL2, PRKAA1, WBP2, ATG10, TRMO, PCOLCE, NAA60, ZNF510, LHFPL3, RASA1, ANKZF1, UBE2F, MED4, MCM3AP, WASHC1, TM2D3, WASHC2C, NDUFS6, GNAQ, SV2C, EMG1, TCEAL7, SAMD15, GINS1, MSANTD2, KTN1, SPDL1, POP4, CPSF6, NEU3, GALNT6, USP47, RASGRF2, PABPN1, ACSS2, CRHR1, DLAT, CISD1, C17orf67, HMMR, RBM14, MT-CYB, GLYATL1, HSDL2, GEN1, ZNF107, MND1, RABGGTA, COQ8A, KIF11, OPA3, PER1, U2SURP, USP25, CTTN, KLLN, SH2D5, GPR84, CSKMT, BCORL1, CDC73, BET1L, HDAC10, SPON1, TRIM74, CENPW, IFT25, LAP3, SCCPDH, RRM2, TUT1, PPHLN1, PRDM5, SLC25A16, ZNF287, GRM8, USP22, SPSB2, AOC2, ACAP3, ENO2, RSPH4A, DPH1, LIMS1, FKBP3, PIWIL4, NT5C3B, NFYC, GMDS, DOCK1, FEN1, ZNF850, KCNK2, PPP2R3A, UGGT2, LZTS3, NASP, IFT81, MAPK13, ZMAT1, MCM8, SF3B4, MDH1B, SRP14, MCM3, DNAJB2, UBXN11, C1QTNF3, LAMB4, ERCC6L, TJP1, ATP5PB, RAB8B, HACD4, SLC26A11, DDX52, LRGUK, NADSYN1, ZNF526, VIPR1, RB1, CNN3, PANK1, NNT, KNSTRN, COQ2, NGLY1, TMEM245, ATP11C, CXCL16, EZH1, NWD2, KLHL26, EEF1AKMT1, KCTD8, ARC, SLC7A11, XRCC5, SLC6A6, ABCD3, ZNF562, TOP1, CTU1, ZNF367, HSPA4, SETX, SRSF6, AHDC1, FASN, WASHC5, ZNF594, STAG1, CEP162, ATAD2, TIA1, H4C5, DNAJC11, PSMC3, TNFSF9, CDC25A, BBC3, THOC7, HAP1, RPS19, LPCAT3, PGBD2, CATSPERG, YIPF2, HNRNPD, SOAT1, SLC16A13, CNTN4, TSPAN3, EIF4E2, FIBP, C4orf50, LMTK3, MVB12A, NDRG4, SKA2, RGS9BP, RASSF1, BCL9L, CBX5, HELLS, PHRF1, CENPP, CENPU, CDK5RAP2, RAB6D, UVSSA, BRIP1, KNL1, FAM53C, VPS35, POLE, CCDC149, CLSPN, ZNF302, AIM2, UNC45A, GINS2, H4C8, NUSAP1, CENPF, MVB12B, GGT7, PYGO1, DAW1, HTATSF1, SLC51A, KLC4, ASH2L, FGFR2, ZNF804A, NFU1, BAZ1B, DDX51, IRF7, WDR35, BTBD18, ADK, TRAK2, CHMP3, SLFNL1, SGO1, ZNF626, SLC38A1, DHCR7, RMND1, MAGEE2, FUS, CENPO, ZNF75D, AMT, CFAP44, MTUS1, STIM2, PRIM1, GINS3, NAA20, UEVLD, ATRN, THAP12, CATSPERH, SMARCAD1, CLSTN3, GOLM2, BCL2L14, TCF12, KDM3B, MMAA, PABPC4, SH2D3C, PIM2, PSPN, PITPNA, STMN4, DCUN1D3, ATN1, DCUN1D1, NETO2, TYK2, MCM4, HNRNPA2B1, INTS6L, CMKLR2, STMN1, SNED1, NEU1, STK24, AJM1, H4C9, CAVIN4, BUB1B, GTF3C6, FEZ2, RSPH1, DIS3L2, GP1BA, AGL, DIPK1C, GRIK1, CYB5R4, TMPO, GLRX3, PLAAT1, NDUFS1, ATP5MF, KCNC4, SEC31B, PTCH1, ZMYND11, DNAH2, CHST12, SEPTIN2, NSMCE4A, GIPR, BRCC3, EIF4G3, SLC38A9, MVK, SPC25, SAE1, PFDN1, UBXN2B, ARHGEF37, PCDHGB6, PDCD5, MAFG, MRPL10, FAM174B, HMGN5, PIK3IP1, RCBTB1, FOXM1, MORN2, PPM1B, TCF19, CRY2, DHFR, EXOSC3, TIMM10B, PHF1, RSAD1, THRAP3, TMC4, MICU1, HTR2B, TSLIG1, WARS1, NDNF, AGER, H3C2, PSMD1, DDX1, TYMS, PROSER1, FLOT2, COP1, CUL4A, ZER1, TXNDC9, SRSF7, RANBP1, ADGRA3, SPINT2, TMEM14B, WEE1, MRPS14, STRBP, VPS41, SYNCRIP, HAVCR2, ZNF41, ACADM, ZDHHC15, DYNC2H1, ZNF579, GNRH1, WHRN, UHRF1, ISOC1, SNU13, PHLDA3, LHX4, NFKB1, CLN8, CCDC8, PPP1R35, PEPD, ORC1, SIDT2, ANTXR1, MPZ, HSD3B7, IQCJ-SCHIP1, NR1H2, POFUT2, MKKS, CCER2, DAPK3, ADGRG6, BLM, HIF1A, DCAF11, RAB33A, TUG1, FOXO3B, C1orf56, TMEM218, UBE4A, FAM229A, APBB3, PLCE1, NBN, ZNF804B, SAMHD1, EID1, RBBP8, MTX2, GABARAPL1, TIMELESS, KMT2B, EEF1AKMT3, QPCTL, SLC38A7, GCSH, EPN2, CHAF1B, TMEM237, MIB2, C5, CLGN, RAB2A, HNRNPA1L2, STAM, PDGFRA, GRIA4, LMNB1, IFT38, ICAM5, LEP, CAPN10, UROS, ARF1, PMF1-BGLAP, NOB1, RCBTB2, ERAP1, MITF, FAHD1, HCN1, SPIN1, CPNE1, WDR1, SLC25A21, HEXIM1, TRIM69, NKAIN3, MAP3K11, EXO1, ERBIN, TAF8, NCAPG, LPCAT4, TTI2, TRIP13, LENG8, HDAC2, ATG9A, NAP1L4, CHRM3, ZNF625, NDUFB1, ASGR1, EPOR, EXOSC2, DIO2, ERN1, POLR2C, CDC45, PIP5K1B, RELA, LDLR, C2CD2L, UBE2J1, SPIDR, NIPAL2, PDE4A, CPSF3, PSPH, TARDBP, TNXB, RBMXL3, POLQ, CTNNAL1, ZNF713, SLC1A3, TSNAX, MINDY3, ARID3A, CFAP54, RGS14, PSMA4, ERI2, LRFN3, ZNF354A, SRD5A3, VASH2, C1QBP, CLCN6, GNPAT, CTXND1, HINFP, XRCC2, SLC12A2, FANCI, TCAP, MUC3A, DTL, VCAM1, BRCA1, SMYD2, KIAA1671, MRAS, CHERP, NUTF2, ZNF708, EIF4G2, FBXO5, SMIM15, WWP2, ZMYND8, SNRPF, VPS33A, PCNA, SLC2A3, E2F2, CUL1, LYPD1, ZWINT, TMEM259, PANK2, ZSCAN31, ANKHD1-EIF4EBP3, HMGB3, GPR162, PLLP, RABIF, RBBP4, FAM111A, LTBP1, POLR3F, TSSK3, PRC1, GBA1, ASIC3, IKBKG, CEP83, DYNLT2B, ITPR2, GRK4, JMJD7-PLA2G4B, PCDHGA8, ACKR5, CCR10, NOSTRIN, SRSF2, CNPY2, DLG4, TSN, H2BC14, PELP1, MCM10, MVD, REEP6, MRPL17, RADIL, C19orf25, RSKR, SNAI3, ATP5PO, LRRC9, DYRK3, MKI67, HMGN1, TIMM23, CIP2A, RTKN2, SPATA33, NCOA6, EIF4EBP2, XRN2, NPRL2, CIAO3, ARHGAP24, GSDME, PDCL3, FN3KRP, BCL2L2, KHDRBS1, TMEM63C, MVP, DNMT1, RASD1, NCAPH, SGSM1, GRID2IP, CWC25, MARK1, MCM2, DECR1, PGD, RAG2, POLR3B, ABCD4, KIN, ZNF45, PFN2, ZNF574, KPNB1, ACOT8, NIN, MYB, ARAP3, REDIC1, RAD51, KIF4A, IFT22, TRAPPC13, ERH, ZNF85, PLCG2, ARL13B, GALNT1, MTHFR, WDHD1, ZBTB1, SMC2, GTF3A, APPL2, ZMYM4, ODAD2, PSPC1, NCAPG2, AFG2A, TCTA, VPS50, CHPF, NXPH1
